Gene lists read by software from the paper's tables and supplementary files (Rummagene). Names were converted to human gene symbols, whatever the organism studied; row order is not kept.

Genes (6): C2, C3, C4A, C5, GLUD1, GOT2
Column: CAM4-13-e70252.nxml-TABLE_1-Targets

Genes (940): AARS2, AASDHPPT, ABAT, ABCF3, ABHD11, ABRACL, ACAA2, ACADM, ACAP2, ACAT2, ACLY, ACOT7, ACSL1, ACTG1, ACTN1, ACTN2, ACTN4, ACY1, ADA, AFG3L2, AHCY, AIF1L, AIMP1, AIMP2, AK2, AKAP12, AKR1B1, AKR7A2, AKT2, ALAD, ALB, ALDH16A1, ALDH18A1, ALDH1A2, ALDOA, ALDOC, AMOT, ANKRD13D, ANO10, ANXA2, AP2A2, AP2S1, APEH, APIP, APOB, APOE, ARAP1, ARHGAP1, ARPC1A, ARSA, ASAH1, ASNS, ATAD3A, ATG7, ATG9A, ATP2A2, ATP5IF1, ATP5PO, ATP6AP2, BAD, BAG3, BASP1, BAX, BCAP29, BCAP31, BCAT2, BCS1L, BET1L, BID, BLMH, BPIFB1, BPNT1, BRI3BP, BTF3, BTF3L4, BUD31, C11orf58, C18orf21, C1orf52, C9orf78, CAAP1, CAD, CADM1, CADM4, CALD1, CALM1, CALML5, CALU, CAMSAP2, CASP2, CASP3, CAST, CAT, CAV3, CBLN4, CBX1, CCDC126, CCDC43, CCS, CD151, CD2AP, CD320, CD40, CD47, CD59, CD63, CD81, CD9, CD99, CDC34, CDC73, CDK5, CDV3, CEP55, CEP97, CETN2, CFDP1, CHCHD2, CHCHD7, CHERP, CHMP4A, CHMP4B, CHMP5, CHTOP, CISD2, CKMT1B, CKS2, CLIP1, CLPTM1L, CLTB, CLTC, CLU, CMC2, CMTR1, CNBP, CNDP2, CNOT1, CNPY3, COA4, COA7, COG5, COG7, COMMD3, COMMD4, COPA, COPS3, CORO1B, COX7A2L, CPNE3, CPOX, CPPED1, CPVL, CRELD2, CRNKL1, CRTAP, CRYZL1, CST3, CTH, CTNNAL1, CTNNBL1, CTSA, CTSH, CTTN, CUTA, CWC15, CXADR, CYB561D2, CYB5B, CYCS, CYFIP2, DAG1, DARS1, DBI, DCAF1, DCPS, DCTD, DCTN5, DCTPP1, DCUN1D5, DDRGK1, DDX1, DDX17, DDX39A, DDX3X, DDX41, DDX42, DDX47, DDX5, DDX54, DDX56, DENR, DERA, DGUOK, DHRS2, DHX15, DHX37, DHX38, DHX57, DICER1, DIS3, DLD, DLST, DNAJC12, DNAJC3, DNAJC5, DNAJC7, DNASE2, DNLZ, DNPH1, DNTTIP2, DOCK7, DPF2, DPP9, DPYSL3, DSCC1, DSP, DTD1, DYNC1H1, ECHDC1, ECI1, EEA1, EEF1B2, EEF1E1, EFHD2, EGFL7, EIF1AD, EIF2D, EIF3C, EIF3D, EIF3H, EIF4A1, EIF4B, ELAC2, ELAVL1, ENO1, ENO2, ENSA, EPHB2, EPHX1, EPHX2, EPN2, EPRS1, ERGIC2, ERLIN1, ERLIN2, ERMP1, EXOSC6, EYA3, F11R, FABP5, FAH, FAHD2A, FAM241A, FARSB, FASN, FAU, FBXO7, FHL1, FKBP7, FKBP8, FLII, FLOT1, FLYWCH2, FNBP4, FUBP1, FUOM, GALNS, GAP43, GAPDH, GATD3, GCN1, GDE1, GDPD1, GEMIN8, GFER, GFM1, GFPT1, GFUS, GGA2, GGH, GLRX2, GLUD1, GMNN, GMPR, GMPR2, GNAI2, GNAI3, GNAS, GNPDA1, GNS, GOLM1, GOLPH3, GOLT1B, GOPC, GOT1, GOT2, GPI, GPSM1, GRN, GSR, GSS, GTF2A2, GTF2H2, GTF2I, GTF3C3, GTPBP10, H1-10, H1-4, HARS2, HDDC2, HDGF, HDGFL2, HDHD2, HDHD3, HEATR1, HECTD3, HIF1AN, HINT3, HIRIP3, HLA-DMB, HMBS, HMGB3, HNRNPA1, HNRNPA2B1, HNRNPA3, HNRNPC, HNRNPH1, HNRNPH3, HNRNPK, HNRNPL, HNRNPLL, HNRNPM, HNRNPR, HPRT1, HRNR, HSPE1, HTRA2, IARS1, IDH1, IER3IP1, IFI30, IGF2BP1, IK, ILK, IMMT, IMP3, IMPA1, IMPDH2, INTS13, INTS3, INTS4, INTS7, INTS9, IRAK1, IRF2BP1, IRS4, ISOC1, ITGA1, ITGA5, ITGA6, ITGAE, ITGB1, IWS1, JAM3, JMJD6, JPT1, JPT2, KCTD10, KDELR2, KIF16B, KLHDC4, KLHL4, KMT2C, KNTC1, KRT1, KRT10, KRT14, KRT16, KRT17, KRT2, KRT5, KRT6A, KRT9, KYAT1, KYAT3, LACTB2, LAMTOR3, LAP3, LARS1, LAS1L, LASP1, LDHA, LDHB, LGALS3BP, LMNB2, LPP, LRRC40, LRRFIP2, LSM2, LSM4, LSM5, LSM6, LSR, LYAR, LZIC, MAGED1, MAN2B1, MAP7, MAPKAPK2, MARCKS, MARCKSL1, MARS1, MATK, MATR3, MBD3, MCM7, MDH1, MED1, METAP2, METTL1, METTL13, METTL2B, MICOS13, MIEF1, MIF, MINPP1, MIX23, MOCS2, MOGS, MORF4L2, MPP2, MRFAP1, MRPL13, MRPL15, MRPL2, MRPL22, MRPL23, MRPL27, MRPL38, MRPL41, MRPL43, MRPL47, MRPL9, MRPS18A, MRPS21, MRPS33, MRPS5, MRPS6, MRPS7, MRPS9, MT-CO3, MTAP, MTHFD1, MTOR, MYADM, MYDGF, MYO6, N4BP1, NACA2, NAGPA, NAMPT, NANS, NARS1, NAXD, NCAPD2, NCKIPSD, NDFIP1, NDFIP2, NDUFA10, NDUFA13, NDUFA6, NDUFS6, NDUFS8, NEFL, NELFB, NHERF1, NIBAN2, NIF3L1, NIPBL, NIPSNAP3A, NME1, NME2, NOLC1, NPC2, NQO2, NR1I3, NSA2, NSF, NSFL1C, NSMCE3, NT5C, NT5C2, NUB1, NUCB1, NUCB2, NUCKS1, NUDT3, NUDT5, NUP107, NUP160, NUP188, NUP205, NUP214, NUP35, NUP88, NUSAP1, NXT2, OCIAD1, OGT, OMA1, OR10A5, OSBPL8, OSBPL9, P4HB, PABPC1, PABPC4, PABPN1, PAFAH1B1, PAFAH1B2, PAFAH1B3, PAGR1, PAICS, PAK1, PAK1IP1, PAK2, PALM, PALS2, PANK4, PAPSS2, PAXBP1, PC, PCBD1, PCNP, PCNT, PDAP1, PDCD5, PDLIM1, PDP1, PDPN, PDXP, PEBP1, PEDS1, PES1, PFDN2, PFKM, PGAM1, PGM1, PGM2, PGP, PGRMC2, PHB2, PIGT, PIK3C3, PITHD1, PLA2G15, PLGRKT, PLIN3, PLK1, PLSCR1, PLSCR3, PMVK, PNP, PODXL2, POFUT1, POFUT2, POLE3, POLR1B, POLR2G, POLR2I, POP4, PPAT, PPCS, PPIG, PPIL4, PPP1R11, PPP1R7, PPP3CA, PPP4R3B, PRCC, PRDX4, PRKAA2, PRKCSH, PRKDC, PRNP, PRPF31, PRPF6, PRPF8, PRPSAP2, PRRC1, PRRC2A, PSAP, PSAT1, PSEN1, PSMA1, PSMA2, PSMA3, PSMA4, PSMA5, PSMA6, PSMA7, PSMB1, PSMB2, PSMB3, PSMB4, PSMB5, PSMB6, PSMB7, PSMB9, PSMD4, PSMD9, PSME1, PSME3, PSME3IP1, PSMG3, PSPH, PTBP1, PTBP2, PTER, PTGFRN, PTMS, PTPMT1, PTTG1IP, PUS10, PUS7, PXN, PYGL, QARS1, QPRT, QRICH1, QRSL1, QTRT1, R3HDM1, RAB6D, RABAC1, RABEPK, RAD23A, RAD23B, RAN, RANBP3, RARS1, RBM14, RBM15, RBM25, RBM28, RBMX2, RDH10, RECQL, REEP5, REEP6, REXO2, RFC3, RHOG, RIDA, RING1, RINT1, RNF113A, RNF123, RNF146, RNF40, RO60, ROR1, RPAP1, RPAP2, RPF2, RPL10A, RPL11, RPL13, RPL13A, RPL14, RPL18, RPL21, RPL22L1, RPL23, RPL23A, RPL27A, RPL28, RPL29, RPL3, RPL31, RPL34, RPL35, RPL35A, RPL4, RPL6, RPL7, RPL7A, RPL8, RPL9, RPLP0, RPN1, RPS10, RPS11, RPS12, RPS13, RPS14, RPS15, RPS15A, RPS16, RPS17, RPS18, RPS19, RPS2, RPS20, RPS23, RPS24, RPS25, RPS26, RPS28, RPS29, RPS3, RPS3A, RPS4X, RPS5, RPS6, RPS8, RPS9, RPUSD2, RRM2, RRM2B, RRP12, RRP1B, S100A10, S100A13, SALL2, SAP30BP, SCAF4, SCAMP1, SCAMP2, SCARB1, SCARB2, SCP2, SCUBE2, SCYL2, SDF4, SDR39U1, SEC23A, SELENBP1, SEPHS1, SEPTIN11, SERINC1, SETD3, SF3B4, SFPQ, SFT2D2, SFT2D3, SFXN4, SGTB, SHMT1, SHMT2, SIAE, SIGMAR1, SIRPA, SIRT3, SLC25A1, SLC25A12, SLC25A13, SLC30A7, SLC34A3, SLC44A1, SLC44A2, SLTM, SMC2, SMC4, SMIM1, SMIM11, SMIM13, SMPDL3B, SMS, SNAP29, SNCA, SNCG, SND1, SNRNP200, SNTB2, SNX24, SNX27, SOAT1, SOD1, SOD2, SORD, SPAG7, SPTLC1, SPTLC2, SQLE, SRP68, SRP72, SRRM1, SRRT, SRSF9, SSB, SSBP1, SSU72, STK11IP, STMN1, STMN2, STON2, STT3A, STX12, STX7, STX8, SUMO2, SUMO3, SUPT16H, SYAP1, SYNGR2, SYVN1, SZRD1, TACC3, TAPBP, TARDBP, TARS2, TATDN1, TATDN3, TBC1D4, TBCA, TCEAL4, TCERG1, TDRKH, TES, TF, TFG, TFRC, THOC2, THUMPD1, TIMELESS, TIMM22, TKT, TMBIM6, TMED3, TMEM109, TMEM123, TMEM167A, TMEM179B, TMEM205, TMEM50B, TMEM51, TOMM22, TONSL, TOX4, TP53, TP53BP1, TP53BP2, TP53I3, TP53RK, TPBG, TPD52, TPD52L2, TPI1, TPM1, TPM3, TPM4, TPT1, TRA2B, TRIP12, TRMT1, TSG101, TSLIG3A, TSPAN13, TSPAN3, TSPAN31, TSPAN6, TSPAN7, TSPYL1, TSR2, TSR3, TTC1, TTC27, TTK, TTLL12, TUBA3E, TUBB, TUBB2A, TUBB3, TUBB4B, TUBB6, TUT1, TXN, TXNDC12, TXNRD1, TXNRD2, U2AF1, UAP1L1, UBAP2L, UBE2L3, UBQLN2, UBQLN4, UCHL3, UQCRB, UQCRC2, UROD, USP17L3, USP43, UTP15, UTP18, UTP6, UTRN, VAMP2, VAMP3, VAMP4, VAMP8, VARS1, VCL, VCP, VDAC1, VDAC3, VMA21, VPS45, VPS51, VTI1A, WASHC2A, WASHC2C, WDR11, WDR17, WDR44, XAB2, XRCC4, YAP1, YIPF4, YIPF5, YKT6, YRDC, YTHDC2, YWHAE, YWHAG, ZC3H18, ZC3H4, ZC3HAV1L, ZCRB1, ZFAND2B, ZFAND3, ZFAND5, ZFAND6, ZMYM1, ZNF326, ZNF503, ZNF598, ZNF703, ZRANB2, ZYX, ZZEF1
Column: CAM4-13-e70252-s004.xlsx-Annotation-Gene_Symbol

Genes (170): ABHD11, ACAP2, ACLY, ACTG1, ACTN2, AIF1L, AKT2, ALDH18A1, ANXA2, ARPC1A, ATG9A, BAD, BAX, C18orf21, C1orf52, CAD, CALD1, CALML5, CASP3, CAST, CAV1, CCDC43, CD40, CDV3, CFDP1, CHMP4A, CHMP4B, CHMP5, CKS2, CNPY3, COMMD3, CTSA, CYCS, CYFIP2, DDX5, DENR, DICER1, ECHDC1, EFHD2, EIF3C, EIF4B, ELAVL1, ENSA, EPN2, FARSB, FASN, FLOT1, GEMIN8, GFM1, GLUD1, GNAI2, GNAI3, GOT2, GTF2H2, H1-10, H1-4, HDGFL2, HECTD3, HINT3, HIRIP3, HNRNPA1, HNRNPA2B1, HNRNPA3, HNRNPH1, HNRNPK, HNRNPM, HNRNPR, HTRA2, IDH1, IGF2BP1, IMMT, IMP3, IMPDH2, INTS13, IRS4, ITGA6, ITGAE, ITGB1, KLHL4, KRT16, KRT6A, LASP1, MAGED1, MAP7, MARCKSL1, MARS1, MATK, MCM7, MT-CO3, NACA2, NDUFA6, NEFL, NIPBL, NT5C2, NUSAP1, OMA1, OR10A5, PABPC1, PABPC4, PABPN1, PAK1, PAK2, PCNP, PFKM, PGAM1, PLK1, POFUT1, PRCC, PRKAA2, PRKDC, PRPSAP2, PTBP1, PTBP2, RECQL, REEP5, REEP6, RFC3, RING1, ROR1, RPL29, RPS10, RPS15, RPS16, RPS18, RPS19, RPS2, RPS20, RPS24, RPS25, RPS3, RPS5, RRM2, RRM2B, S100A10, SCP2, SEC23A, SF3B4, SIRT3, SLC44A1, SLC44A2, SORD, SPAG7, SQLE, SRP72, SRSF9, STMN1, STMN2, STON2, SZRD1, TACC3, TDRKH, TFG, TMEM109, TMEM205, TP53, TP53I3, TP53RK, TPM3, TSPAN7, TTK, UAP1L1, UBAP2L, UBE2L3, USP43, VDAC1, VDAC3, VPS45, WDR11, WDR44, ZFAND3
Column: CAM4-13-e70252-s008.xlsx-Sheet1-name

Genes (5): C2, C3, C4A, C5, ID1
Column: CAM4-13-e70252-s008.xlsx-Sheet2-GOT2; CAM4-13-e70252-s008.xlsx-Sheet2-GLUD1

Genes (1114): AAAS, AARS1, AASDHPPT, ABCE1, ABCF1, ABCF2, ACAA1, ACADM, ACAT1, ACBD6, ACIN1, ACLY, ACOT13, ACOT7, ACOT9, ACSF2, ACSL1, ACSL3, ACSL4, ACTL6A, ACTR2, ACTR3, ACTR3B, ADPGK, ADPRS, ADRM1, AEBP2, AFP, AGFG1, AGO1, AGPS, AGRN, AHCY, AHSG, AK4, AKAP8, AKR1A1, AKR1B1, AKR1B10, ALB, ALDH1B1, ALDH2, ALDH7A1, ALDH9A1, ALDOA, ALKBH6, AMOT, ANK3, ANKFY1, ANXA1, ANXA4, ANXA5, ANXA6, ANXA7, AP2M1, AP3S1, AP4E1, APEX1, APP, APRT, ARCN1, ARF1, ARF4, ARF5, ARHGEF12, ARMCX3, ARNT, ARPC1A, ARPC1B, ARPC2, ARPC3, ARPC4, ARPC5, ARPC5L, ARPIN, ARPP19, ASMTL, ASNS, ATG3, ATG4B, ATG9A, ATIC, ATP1A1, ATP1B1, ATP1B3, ATP2A2, ATP2C1, ATP5F1B, ATP5F1D, ATP5F1E, ATP5MJ, ATP6V0A1, ATP6V0D1, ATRAID, ATXN2, AURKB, BAD, BAG6, BAK1, BANF1, BANP, BASP1, BCAR1, BCL10, BCL2L1, BCL2L13, BCOR, BCS1L, BIRC3, BLOC1S2, BLVRA, BLVRB, BOD1L1, BOLA3, BORCS5, BPNT1, BRAT1, BRD2, BRD8, BSG, BTF3, BTN2A1, BUB1, BUB1B, C11orf58, C11orf98, C1orf94, C4A, C5orf15, CACUL1, CAD, CALCOCO1, CALR, CANX, CAPN2, CASC3, CASP6, CBLN4, CBR4, CBX1, CBX5, CCAR1, CCDC117, CCDC126, CCDC43, CCDC47, CCDC6, CCDC86, CCDC90B, CCT2, CCT3, CCT4, CCT5, CCT6A, CCT7, CD40, CD44, CD99, CDC26, CDC42, CDK1, CDK2AP1, CDK6, CDKN2A, CDKN2AIP, CHAC2, CHAMP1, CHKA, CHMP5, CHMP7, CHP1, CHRAC1, CHTOP, CIP2A, CIZ1, CKB, CKMT1B, CLPP, CLPTM1, CLTC, CLUH, CMC4, CMTM4, CMTM6, CNIH4, CNN2, CNN3, CNOT10, CNPY2, CNPY4, COG3, COL4A1, COL4A2, COMMD1, COMMD9, COPA, COPB1, COPB2, COPG1, CORO7, COX4I1, COX5A, COX5B, COX6B1, COX6C, COXFA4, CPNE1, CRIP2, CRTAP, CS, CSE1L, CSK, CSNK1A1, CSRP2, CSTF1, CSTF2, CTBP1, CTPS1, CTSH, CTU2, CUTC, CUX1, CWC15, CYB5R3, CYCS, DAP3, DARS2, DBN1, DCAF6, DCAF8, DCPH1, DCPS, DCTN6, DCUN1D5, DDX1, DDX10, DDX3X, DDX5, DDX56, DES, DHCR7, DHRS2, DHRS7, DHX15, DHX29, DIRAS2, DLAT, DLG1, DNAAF5, DNAH8, DNAJC11, DNPH1, DNTTIP2, DOLPP1, DPF2, DPH5, DPM1, DPP3, DPY30, DPYSL3, DPYSL4, DPYSL5, DR1, DRG1, DRG2, DTNA, DTNBP1, DYNC1I2, DYNLL2, DYNLRB1, DYNLT3, EAF1, EDC3, EEF1D, EEF1E1, EGFL7, EIF1AX, EIF2A, EIF2B3, EIF2D, EIF3A, EIF3B, EIF3C, EIF3E, EIF3F, EIF3H, EIF3I, EIF3K, EIF3L, EIF3M, EIF4A1, EIF4B, EIF4E, EIF4G1, EIF4G2, EIF4H, EIF5B, EIF6, ELAC2, ELAVL2, ELF1, ELP2, ELP3, ELP4, EMC6, EMD, EML5, ENAH, ENOPH1, EPHB2, EPHX1, EPRS1, ERH, ERP29, ESD, ESYT1, EVL, EXOC7, EXOSC2, EXOSC4, EXOSC5, EXOSC7, EXOSC8, FAHD1, FAIM, FAM120A, FAM234A, FANCA, FARSA, FARSB, FASN, FASTKD4, FAU, FBLIM1, FBXO30, FDPS, FDX1, FEN1, FHL2, FIP1L1, FKBP14, FKBP1A, FLAD1, FLII, FN1, FRRS1, FSCN1, FUBP1, FUS, FXN, G3BP1, G3BP2, GABARAPL2, GABPA, GALNT17, GALNT2, GAN, GANAB, GART, GCA, GCLM, GDE1, GDI2, GEMIN5, GHDC, GHITM, GID8, GLRX2, GLS, GMDS, GMFB, GMNN, GMPS, GNAI3, GNAS, GNB1, GNB2, GNPNAT1, GOLGA7, GOLGB1, GOLIM4, GPX4, GSK3A, GSN, GSTM2, GSTM3, GSTP1, GSTZ1, GTF2A1, GTF2E1, GTF2F1, GTF2H2, GTF3C5, H1-10, H1-2, H2AC13, H2BC11, H2BC12, H3C1, H4C9, HARS1, HAS1, HAT1, HAUS7, HBA1, HBB, HCFC1, HDDC3, HDGF, HDGFL2, HDHD2, HDHD5, HEATR3, HECTD1, HERC2, HEXIM1, HEYL, HGH1, HMGA1, HMGA2, HMGN2, HMGN5, HNRNPAB, HNRNPH2, HNRNPR, HNRNPUL2, HRNR, HSD17B12, HSD17B8, HSDL1, HSP90AA1, HSP90AB1, HSPA1A, HTT, HUS1, HYPK, IARS2, ICMT, IDH1, IDH2, IDH3A, IGF2BP1, IK, ILF2, ILF3, IMMT, INTS14, INTS4, IPO11, IPO4, IPO5, IPO7, IPO9, IRF2BP1, ISG15, ISOC2, ITFG1, ITGAV, ITIH2, ITIH4, ITM2B, JUND, KIF1A, KIF2A, KIF2C, KLRG2, KMT2C, KPNA6, KRT14, LAMTOR4, LARP1, LARP4, LASP1, LHPP, LIMS1, LLPH, LMAN1, LMAN2L, LMNB1, LMNB2, LNPK, LPCAT1, LRRC40, LRRC57, LRRC8E, LUC7L3, MAGEB2, MAGED2, MAGOHB, MAP1A, MAP2K2, MAPK14, MAPK3, MAPRE2, MARCKS, MARCKSL1, MAVS, MAX, MBD3, MBNL1, MCL1, MCM7, MCMBP, MCTS1, MDC1, MDH2, MED15, MED30, MED8, METTL2B, METTL3, MFAP1, MGME1, MGST3, MKRN1, MORF4L1, MORF4L2, MPC2, MPDU1, MPDZ, MPI, MRI1, MRPL12, MRPL39, MRPL44, MRPS31, MRPS9, MRTFB, MT-CO1, MT-CO2, MTA1, MTA2, MTCH1, MTHFD1, MYCBP, MYO1B, NAA10, NAA15, NABP2, NACC1, NADK2, NANS, NAPA, NCAM1, NCDN, NCLN, NCS1, NDFIP1, NDRG3, NDUFA12, NDUFA2, NDUFA5, NDUFAB1, NDUFB11, NDUFS2, NDUFS3, NDUFS6, NDUFS8, NDUFV1, NDUFV2, NECAP2, NECTIN2, NEFM, NES, NFKB2, NFYB, NFYC, NID1, NIFK, NIPBL, NLE1, NME2, NME4, NMNAT1, NOC3L, NOL4L, NOLC1, NOP10, NOTCH2, NOVA1, NPM1, NRF1, NRGN, NSDHL, NSUN2, NT5C, NT5C2, NTMT1, NUCKS1, NUDCD2, NUFIP2, NUP107, NUP37, NUP43, NUP62, NUTF2, NXPE4, OAT, OGA, OLA1, ORMDL3, OSBPL11, OSBPL9, OSGEP, OXSM, P3H1, PA2G4, PABPC4, PAICS, PALM3, PAPSS1, PARP1, PBX2, PC, PCBP1, PCBP2, PCCB, PCK2, PCLAF, PCYOX1, PCYOX1L, PDAP1, PDCD6IP, PDIA3, PDIA5, PDLIM7, PDYN, PDZD8, PEF1, PES1, PEX11B, PEX19, PFKL, PFKM, PFKP, PFN2, PGK1, PGM1, PGM2L1, PGM3, PGM5, PHB1, PHB2, PHGDH, PHKA1, PJA1, PJA2, PKM, PKNOX1, PLCB3, PLCH1, PLGRKT, PLOD3, PLRG1, PLS1, PLSCR1, PMPCA, PMPCB, POFUT1, POLE3, POLR1D, POLR1H, POLR2F, POLR2G, POP5, POR, POU2F1, PPA1, PPAT, PPM1G, PPP2R1A, PPP2R5C, PPP2R5D, PPP3R1, PPP4R3A, PPP4R4, PPT2, PRDX1, PRDX2, PREP, PRIM1, PRKAA1, PRKCI, PRKCSH, PRKDC, PROCR, PRORP, PRPF19, PRPF31, PRPS1, PRPSAP2, PSMC1, PSMC2, PSMC3, PSMC4, PSMC5, PSMC6, PSMD11, PSMD12, PSMD2, PSMD3, PSMD6, PSMD7, PSMD8, PSME3IP1, PTGES3, PTMA, PTPN1, PTRHD1, PUF60, PUM1, PUS1, PUS7, PWP1, PYCR1, PYCR3, PYM1, QARS1, QSER1, QSOX2, R3HCC1L, RAB10, RAB11B, RAB21, RAB2A, RAB33B, RAB35, RAB5C, RAB7A, RABAC1, RABGAP1, RABL3, RAC1, RACK1, RAD21, RAN, RANBP2, RANBP6, RANBP9, RARS1, RBBP4, RBBP5, RBBP6, RBM39, RBX1, RCN1, REEP5, REEP6, RELA, REPIN1, RETREG3, RFC3, RFC5, RFT1, RFX1, RFX7, RGPD1, RHEB, RHOA, RIC8A, RIGI, RMDN3, RNASET2, RNF113A, RNF115, RNF123, RNF13, RNF181, RNF2, RNF20, RNPEP, ROBO1, ROMO1, RPAP3, RPL10, RPL10A, RPL11, RPL12, RPL13, RPL14, RPL15, RPL17, RPL18, RPL18A, RPL21, RPL22, RPL23, RPL24, RPL26, RPL27, RPL27A, RPL28, RPL29, RPL3, RPL30, RPL31, RPL32, RPL34, RPL35A, RPL36A, RPL37A, RPL38, RPL4, RPL5, RPL6, RPL7, RPL7A, RPL8, RPL9, RPP25L, RPP30, RPS10, RPS11, RPS13, RPS14, RPS15, RPS15A, RPS16, RPS18, RPS19, RPS2, RPS20, RPS23, RPS24, RPS25, RPS26, RPS27, RPS27A, RPS29, RPS3, RPS3A, RPS4X, RPS5, RPS6, RPS6KA1, RPS7, RPS8, RPS9, RPSA, RRAGA, RRM1, RSU1, RTN3, RTN4, S100A10, S100A11, SAFB, SAFB2, SAMHD1, SAMM50, SAR1A, SARS1, SART1, SBDS, SCAMP3, SCP2, SCYL3, SDCBP, SDHA, SDHC, SEC13, SEC61A1, SEC61G, SELENOM, SEPHS1, SEPHS2, SERINC1, SERPINB6, SETD3, SETDB1, SGCD, SH3BGRL2, SH3GL1, SHKBP1, SKP1, SLC12A2, SLC16A1, SLC16A2, SLC19A1, SLC1A5, SLC25A11, SLC29A1, SLC2A1, SLC38A2, SLC39A7, SLC39A9, SLC4A7, SLC75A1, SLC7A1, SLC7A5, SLIT2, SMAD4, SMAD5, SMAP1, SMARCC1, SMC1A, SMC2, SMC3, SMIM13, SMS, SMTN, SND1, SNRPA, SNRPB2, SNRPF, SNU13, SNX1, SNX12, SOAT1, SON, SP4, SP9, SPA17, SPATA9, SPCS3, SPTAN1, SPTLC1, SQSTM1, SRM, SRP72, SRSF11, SRSF3, SRSF7, SSBP1, SSR1, SSRP1, ST13, STAT3, STIP1, STK24, STOML2, STON2, STRBP, STUB1, STX6, SUMO1, SUMO2, SUMO3, SUOX, SUPV3L1, SURF4, SYPL1, SZRD1, TAF10, TAF15, TALDO1, TAPT1, TASOR2, TATDN3, TBC1D13, TBC1D15, TBC1D4, TBP, TCOF1, TCP1, TEX13C, TEX264, TFAM, TFIP11, TGFB1, TGOLN2, THEM6, THOC1, THOC6, THOC7, THYN1, TIAL1, TIGAR, TIMCC, TIMM13, TIMM44, TIMM8A, TIMM8B, TIMM9, TIMP1, TIPRL, TJAP1, TKFC, TM9SF2, TMA7, TMBIM6, TMCO1, TMED1, TMED7, TMEM123, TMEM165, TMEM214, TMEM237, TMEM256, TMEM33, TMEM41B, TMEM43, TMEM50B, TMEM9, TMX1, TNIK, TNIP1, TNIP2, TNPO3, TOM1L2, TOMM22, TOMM34, TOMM40, TOMM40L, TP53, TP53BP1, TPR, TRABD, TRAP1, TRIM11, TRIM24, TRIP13, TRMT1, TRMT1L, TRMT2B, TRNT1, TSLIG3B, TSPAN13, TSR2, TST, TTN, TUBA1C, TUBA4A, TUBB, TUBB2A, TUBB4B, TUBB6, TUFM, TXLNA, TXLNG, TXNDC15, TXNDC9, TXNL4A, TYMS, U2AF1, UAP1, UBA1, UBA6, UBE2A, UBE2D3, UBE2G1, UBE2I, UBE2L3, UBE2N, UBE2O, UBE2S, UBE2V1, UBE2V2, UBL5, UBQLN1, UBQLN2, UBQLN4, UFM1, UMPS, UNC45A, UQCRB, UQCRH, USF1, USO1, USP28, USP9X, USP9Y, UTP14A, VAPA, VASP, VAT1, VDAC1, VDAC2, VDAC3, VKORC1, VPS51, VTI1B, VTN, WASHC2C, WDCP, WDR12, WDR17, WDR26, WDR4, WDR48, WDR5, WDR62, WDR70, WFS1, XAB2, XPNPEP1, XPNPEP3, XPO1, XPO5, XPO7, XPOT, XRCC1, YTHDF2, YY1, ZBED5, ZBTB18, ZBTB2, ZBTB33, ZBTB35, ZC3H14, ZC3H18, ZC3HAV1, ZEB1, ZFAND3, ZFPL1, ZMPSTE24, ZNF318, ZNF384, ZNF428, ZNF579, ZNF639, ZNF787, ZNF830, ZNHIT3
Column: CAM4-13-e70252-s010.xlsx-Annotation-Gene_Symbol

Genes (139): AARS1, ACIN1, ACTL6A, ACTR2, ACTR3, ACTR3B, AGO1, ALDH1B1, ARPC2, ARPC5, ARPC5L, ATIC, ATP1A1, BIRC3, BRD8, CAD, CCT2, CCT3, CCT4, CCT5, CCT6A, CCT7, CDC26, CDC42, CHTOP, CLTC, CMC4, COPA, CS, CSE1L, CSTF1, CSTF2, CTPS1, DLAT, DRG1, EIF1AX, EIF2A, EIF3A, EIF3B, EIF3C, EIF3E, EIF3F, EIF3I, EIF3L, EIF3M, EIF4A1, EIF5B, EMD, ENAH, EPRS1, ESYT1, EVL, FARSA, FASN, G3BP2, GART, GEMIN5, GTF2A1, GTF2E1, GTF2F1, HEXIM1, HSP90AA1, HSP90AB1, IDH1, IDH2, IK, ILF3, IPO5, IPO7, LMAN1, MAX, MCM7, MTHFD1, NIFK, PCBP1, PDIA3, PES1, PFKL, PFKM, PFKP, PFN2, PGM1, PHGDH, PKM, PLRG1, PMPCB, POLR2G, PRKDC, PSMC1, PSMC2, PSMC3, PSMC4, PSMC5, PSMC6, PSMD11, PSMD2, PSMD3, PTGES3, RACK1, RAN, RNF113A, RNF20, RRM1, SAR1A, SARS1, SLC4A7, SLIT2, SMC3, SNRPA, SNRPF, SNU13, SRSF11, SUMO1, SUMO2, TAF10, TCP1, TIMM13, TIMM8A, TIMM8B, TIMM9, TP53, TRAP1, TUBA1C, TUBA4A, TUBB, TUBB2A, TUBB4B, TUBB6, UBA1, UBE2G1, UBE2N, UBE2V1, VDAC1, VDAC2, VDAC3, WDR12, XPO1, ZC3HAV1, ZEB1
Column: CAM4-13-e70252-s010.xlsx-PPI_MCODE_cluster-Genes

Genes (7): CCT2, CCT3, CCT4, CCT5, CCT6A, CCT7, CCT8
Column: CAM4-13-e70252-s010.xlsx-CCT_complex-Unnamed_3

Genes (61): FAU, RPL10, RPL10A, RPL11, RPL12, RPL13, RPL14, RPL15, RPL17, RPL18, RPL18A, RPL21, RPL22, RPL23, RPL24, RPL26, RPL27, RPL27A, RPL28, RPL29, RPL3, RPL30, RPL31, RPL32, RPL34, RPL35A, RPL36A, RPL37A, RPL38, RPL4, RPL5, RPL6, RPL7, RPL7A, RPL8, RPS10, RPS11, RPS13, RPS14, RPS15, RPS15A, RPS16, RPS18, RPS19, RPS2, RPS20, RPS23, RPS24, RPS25, RPS26, RPS27, RPS29, RPS3, RPS3A, RPS4X, RPS5, RPS6, RPS7, RPS8, RPS9, RPSA
Column: CAM4-13-e70252-s010.xlsx-Ribosome-Genes; CAM4-13-e70252-s010.xlsx-Ribosome-Genes_1

Genes (44): PSMA1, PSMA2, PSMA3, PSMA4, PSMA5, PSMA6, PSMA7, PSMB1, PSMB2, PSMB3, PSMB4, PSMB5, PSMB6, PSMB7, PSMB9, PSMC1, PSMC2, PSMC3, PSMC4, PSMC5, PSMC6, PSMD1, PSMD10, PSMD11, PSMD12, PSMD13, PSMD14, PSMD2, PSMD3, PSMD4, PSMD6, PSMD7, PSMD8, PSMD9, PSME1, PSME2, PSME3, PSME3IP1, PSME4, PSMF1, PSMG1, PSMG2, PSMG3, PSMG4
Column: CAM4-13-e70252-s010.xlsx-PA700_complex-Genes

Genes (40): EIF1, EIF1AD, EIF1AX, EIF2A, EIF2AK2, EIF2B1, EIF2B2, EIF2B3, EIF2B4, EIF2B5, EIF2D, EIF2S1, EIF2S2, EIF2S3, EIF3A, EIF3B, EIF3C, EIF3D, EIF3E, EIF3F, EIF3G, EIF3H, EIF3I, EIF3J, EIF3K, EIF3L, EIF3M, EIF4A1, EIF4A2, EIF4A3, EIF4B, EIF4E, EIF4E2, EIF4G1, EIF4G2, EIF4H, EIF5, EIF5A, EIF5B, EIF6
Column: CAM4-13-e70252-s010.xlsx-eIF3_complex-Genes; CAM4-13-e70252-s010.xlsx-eIF3_complex-Genes_1

Genes (280): AARS2, ABAT, ABCB10, ABHD10, ACAA2, ACAD8, ACAD9, ACADM, ACADS, ACADSB, ACADVL, ACAT1, ACO2, ACOT9, ACSF2, ACSS1, AGK, AIFM1, AK2, AK3, AK4, AKAP1, ALDH1B1, ALDH2, ALDH5A1, ARG2, ATAD1, ATP5F1A, ATP5F1B, ATP5F1C, ATP5F1D, ATP5IF1, ATP5ME, ATP5MF, ATP5MG, ATP5MJ, ATP5MK, ATP5PB, ATP5PD, ATP5PF, ATP5PO, ATPAF1, ATPAF2, BCAT2, BCS1L, C1QBP, C2orf69, CCDC51, CCDC90B, CKMT1B, CLPB, CLPP, CLPX, CMC1, CMC2, CMC4, COA3, COA4, COQ3, COQ5, COQ6, COQ8A, COQ9, COX20, COX4I1, COX5A, COX5B, COX7A2, COX7A2L, CPOX, CPT2, CS, CYC1, DARS2, DGUOK, DHODH, DHRS2, DIABLO, DLAT, DLD, DLST, DNAJA3, DUT, EARS2, ECH1, ECHS1, ECI1, ECSIT, ETFA, ETHE1, EXOG, FAHD1, FARS2, FASTKD2, FASTKD5, FDX1, FDXR, FH, FIS1, FXN, GCAT, GCDH, GCSH, GFM1, GFM2, GLRX2, GLRX5, GLS, GLUD1, GOT2, GPD2, GRPEL1, GSR, GTPBP3, HADH, HADHA, HADHB, HAGH, HARS2, HIBADH, HIBCH, HIGD1A, HMGCL, HSPA9, HSPD1, HSPE1, HTRA2, IARS2, IBA57, IDH2, IDH3A, IDH3B, IDH3G, ISCA1, IVD, L2HGDH, LARS2, LETM1, LIAS, LONP1, LRPPRC, MAIP1, MALSU1, MARS2, MAVS, MCAT, MCCC2, MCUR1, MDH2, ME2, MECR, MGME1, MGST3, MICU1, MIPEP, MMUT, MPC2, MRM3, MRRF, MSRB2, MTARC1, MTCH1, MTCH2, MTERF3, MTFP1, MTHFD1L, MTHFD2, MTIF2, MUL1, NADK2, NDUFA10, NDUFA9, NDUFAB1, NDUFB11, NDUFB8, NDUFS1, NDUFS2, NDUFS3, NDUFS4, NDUFS6, NDUFS7, NDUFS8, NDUFV1, NDUFV2, NFU1, NLN, NME4, NNT, NUDT9, OAT, OMA1, OPA1, OXSM, PC, PCCB, PCK2, PDHA1, PDHB, PDHX, PDP1, PDPR, PGAM5, PITRM1, PMPCA, PMPCB, PNPT1, PPA2, PPIF, PRDX3, PRDX5, PRORP, PTCD1, PTRH2, PYCR1, QRSL1, RARS2, REXO2, RHOT1, RHOT2, SARS2, SCO1, SCO2, SDHA, SDHB, SDHC, SDHD, SELENOO, SHMT2, SIRT3, SLC25A1, SLC25A10, SLC25A11, SLC25A12, SLC25A13, SLC25A20, SLC25A22, SLC25A24, SLIRP, SOD2, SSBP1, STARD7, STOML2, SUCLA2, SUCLG1, SUCLG2, SUOX, SUPV3L1, TARS2, TFAM, TFB2M, TIMM10, TIMM13, TIMM22, TIMM23, TIMM44, TIMM50, TIMM8A, TIMM8B, TIMM9, TIMMDC1, TMEM11, TMEM126B, TMEM70, TMLHE, TOMM22, TOMM34, TOMM40, TOMM40L, TOMM7, TOMM70, TRAP1, TRNT1, TSFM, TTC19, TUFM, TXNRD2, UQCRC1, UQCRC2, UQCRFS1, UQCRH
Column: CAM4-13-e70252-s010.xlsx-Mitochondrial-Genes

Genes (151): AGO2, AKAP8, ANXA11, APOE, ATXN2, BASP1, BRD4, CAPRIN1, CAV1, CAVIN1, CBX1, CBX3, CBX5, CIRBP, CREBBP, CSNK2A1, CSTF2, CTNNB1, CUL3, DAXX, DAZAP1, DCP1A, DDX3X, DDX5, DDX6, DHX9, DNAJA1, DNAJB1, DVL2, EFHD2, EIF3B, EIF4G1, ELAVL1, EP300, ERC1, EWSR1, FBL, FKBP15, FMR1, FTL, FUS, FXR1, G3BP1, G3BP2, GCC1, GCC2, GNL2, GOLGA2, GOLGA3, GOLGA4, GRB2, H2AC12, H3-3B, HNRNPA0, HNRNPA1, HNRNPA2B1, HNRNPA3, HNRNPAB, HNRNPDL, HNRNPH1, HNRNPH2, HSPA1A, HSPA1L, HSPA5, HSPA8, HSPB1, HTT, IGF2BP1, KEAP1, LMNA, MAPRE1, MATR3, MDC1, MECP2, MED1, MORC3, MYO7B, NCK1, NELFA, NELFCD, NELFE, NONO, NPM1, NUCLEOLIN, NUFIP2, NUP133, NUP153, NUP98, P4HB, PABPC1, PCM1, PLRG1, POLR1B, POLR1D, POLR2A, PPFIA1, PRKAR1A, PRNP, PSMB2, PSPC1, PTBP1, PTBP2, PTPN11, PUM1, RAB11A, RAD23B, RAD9A, RBM14, RBM3, RBMX, RBX1, RNF2, RPL23A, RPL5, SF3B1, SFPQ, SNCA, SNRNP70, SQSTM1, SRRM1, SRRM2, SRSF1, SRSF2, STAT3, SUMO3, SURF6, TAF15, TARDBP, TBP, TIA1, TIAL1, TJP1, TJP2, TNIP2, TNRC6B, TP53BP1, TRA2B, TRIM28, U2AF2, UBAP2L, UBE2I, UBE3A, UBQLN1, UBQLN2, UBQLN4, USP10, VCP, YAP1, YTHDF2, YTHDF3, ZNF207
Column: CAM4-13-e70252-s002.xlsx-llps-Genes

Genes (76): AKAP8, APOE, ATXN2, BASP1, CAV1, CBX1, CBX5, CIRBP, CSTF2, DDX5, DHX9, EFHD2, EIF3B, EIF4G1, ELAVL1, FUS, G3BP1, G3BP2, H2AC12, H3-3B, HNRNPA1, HNRNPA2B1, HNRNPA3, HNRNPAB, HNRNPDL, HNRNPH1, HNRNPH2, HSPA1A, HTT, IGF2BP1, MATR3, MDC1, MED1, NPM1, NUFIP2, P4HB, PABPC1, PLRG1, POLR1B, POLR1D, PRNP, PSMB2, PTBP1, PTBP2, PTPN11, PUM1, RAD23B, RBM14, RBM3, RBX1, RNF2, RPL23A, RPL5, SFPQ, SNCA, SNRNP70, SQSTM1, SRRM1, STAT3, SUMO3, TAF15, TARDBP, TBP, TIAL1, TJP1, TNIP2, TP53BP1, TRA2B, UBAP2L, UBE2I, UBQLN1, UBQLN2, UBQLN4, VCP, YAP1, YTHDF2
Column: CAM4-13-e70252-s002.xlsx-DSPs_in_llps-DDX3X

Genes (163): ABHD11, ACAP2, ACLY, ACTG1, ACTN2, AIF1L, AKT2, ALDH18A1, ANXA2, ARPC1A, ATG9A, BAD, BAX, C1orf52, CAD, CALD1, CALML5, CASP3, CAST, CAV1, CCDC43, CD40, CDV3, CFDP1, CHMP4A, CHMP4B, CHMP5, CKS2, CNPY3, COMMD3, CTSA, CYCS, CYFIP2, DDX5, DENR, DICER1, ECHDC1, EFHD2, EIF3C, EIF4B, ELAVL1, ENSA, EPN2, FARSB, FASN, FLOT1, GFM1, GLUD1, GNAI2, GNAI3, GOT2, GTF2H2, H1-10, H1-4, HDGFL2, HECTD3, HINT3, HIRIP3, HNRNPA1, HNRNPA2B1, HNRNPA3, HNRNPH1, HNRNPK, HNRNPM, HNRNPR, HTRA2, IDH1, IGF2BP1, IMMT, IMP3, IMPDH2, INTS13, IRS4, ITGA6, ITGAE, ITGB1, KRT16, KRT6A, LASP1, MAGED1, MAP7, MARCKSL1, MARS1, MATK, MCM7, MT-CO3, NACA2, NDUFA6, NEFL, NIPBL, NT5C2, NUSAP1, OMA1, OR10A5, PABPC1, PABPC4, PABPN1, PAK1, PAK2, PCNP, PFKM, PGAM1, PLK1, POFUT1, PRCC, PRKDC, PRPSAP2, PTBP1, PTBP2, RECQL, REEP5, REEP6, RFC3, RING1, RPL29, RPS10, RPS15, RPS16, RPS18, RPS19, RPS2, RPS20, RPS24, RPS25, RPS3, RPS5, RRM2, RRM2B, S100A10, SCP2, SEC23A, SF3B4, SIRT3, SLC44A1, SLC44A2, SORD, SPAG7, SQLE, SRP72, SRSF9, STMN1, STMN2, STON2, SZRD1, TACC3, TDRKH, TFG, TMEM109, TMEM205, TP53, TP53I3, TP53RK, TPM3, TSPAN7, TTK, UAP1L1, UBAP2L, UBE2L3, VDAC1, VDAC3, VPS45, WDR44, ZFAND3
Column: CAM4-13-e70252-s002.xlsx-DSPs_of_docking-Genes

Genes (123): A2M, ACAA2, ACTA2, AIFM1, ALB, ALPL, ANXA1, ANXA2, ARAF, ARIH1, ARPC5, ARRB1, ASAH1, ATP1A1, ATP1B1, ATP1B3, ATP5F1A, BAX, BCL2L1, BRCA1, CALML5, CANX, CAPN1, CASP3, CASP8, CAT, CAV1, CDH2, CDK1, CDK2, CDK6, CHEK1, CKB, CNPY2, CS, CST3, CYC1, CYCS, CYP2D6, DDOST, DHODH, DNAJA3, DSG1, DUT, ECE1, ECHS1, EGFR, EIF2A, EIF3K, EPHX2, FADD, FANCD2, FANCI, FARS2, FH, FKBP7, FN1, G6PD, GC, GMNN, GOT1, GRB2, GSR, HNRNPA2B1, HNRNPDL, HPCAL1, HRG, HSPA5, HSPD1, IDH1, ILK, ITGAV, JUN, LGALS1, LSS, MAP2K1, MAPK1, MAPK14, MAPK3, MDH2, MYL12A, NECTIN3, NEFL, NFKB1, NPC2, NRAS, PARK7, PARP1, PCNA, PDCD6, PFDN5, PFN1, PGD, PLCG1, POU2F1, PPP1CC, PPP2CA, PPT2, PRKDC, PSMB6, PTPA, PTPN1, RAB11B, ROCK1, ROCK2, RPA3, S100A13, SIRT2, SLC16A1, SLC29A1, SLC5A6, SMAD4, STAT3, TARDBP, TGFB1, TLN1, TNFRSF10B, TOP1, TP53, TPI1, TPT1, TXN, VIM
Column: CAM4-13-e70252-s002.xlsx-pubchem_SwissTargetPrediction-Genes

Genes (22): ATP1A1, ATP1B1, ATP1B3, BAX, CASP3, CASP8, CKB, FANCD2, FANCI, G6PD, HSPD1, NFKB1, PGD, PKM, PTPN1, ROCK1, SLC16A1, SLC29A1, SLC5A6, STAT3, TARDBP, TOP1
Column: CAM4-13-e70252-s002.xlsx-curatedCGs_interacting_proteins-Genes

Genes (5): C2, C3, C4A, C5, C6
Column: CAM4-13-e70252-s003.xlsx-cluster_enrichGO-group; CAM4-13-e70252-s003.xlsx-cluster_enrichKEGG-group

Paper: PMC11442762
